Paper: PMC12094957 (part 3 of 3)
Source: Rummagene, which extracts columns of genes from supplementary tables. Genes are given as human symbols even where the study used another organism, and not in the table's order.

Column: Table1.xlsx-PCD_genes-Unnamed_471
Genes (7): FKBP4, AKAP6, BHLHE40, CUL5, TRA2A, INHBA, TMEM254

Column: Table1.xlsx-PCD_genes-Unnamed_472
Genes (7): TMPRSS15, TRIM59, BHLHE41, ZFP36L1, CLDN3, FTH1, CX3CL1

Column: Table1.xlsx-PCD_genes-Unnamed_473
Genes (7): ERMP1, FZD1, CX3CR1, TOGARAM1, BMP2, FOXA2, UBR7

Column: Table1.xlsx-PCD_genes-Unnamed_474
Genes (7): FZD7, DNAJA1, BMP3, PTK2, TSPAN5, CXCL12, USP2

Column: Table1.xlsx-PCD_genes-Unnamed_475
Genes (7): CYLD, TSR1, BMP4, SPA17, GABARAPL1, ATP6V0A1, WEE1

Column: Table1.xlsx-PCD_genes-Unnamed_476
Genes (7): CYP1B1, GFPT1, APOBEC3B, WNT10B, TUBAL3, BMP5, CYBRD1

Column: Table1.xlsx-PCD_genes-Unnamed_477
Genes (7): WWC1, GGCX, DAB2IP, TWF2, DDX11, CCNE1, BMP6

Column: Table1.xlsx-PCD_genes-Unnamed_478
Genes (7): UBE2D4, BMPR2, CREBBP, XPC, DUSP8, DAP, GPR161

Column: Table1.xlsx-PCD_genes-Unnamed_479
Genes (7): CALCA, CYP1B1, ERICH1, UBFD1, ZFX, DAP3, H2AX

Column: Table1.xlsx-PCD_genes-Unnamed_480
Genes (6): UTP20, HIBCH, IGF2BP3, CHRD, DAPK1, BUB1

Column: Table1.xlsx-PCD_genes-Unnamed_481
Genes (7): ILRUN, INPP1, HDAC1, DAPK3, WIZ, CLOCK, CEP55

Column: Table1.xlsx-PCD_genes-Unnamed_482
Genes (7): MPP3, ITCH, IMP3, CRY1, ZCCHC24, PBK, DAPL1

Column: Table1.xlsx-PCD_genes-Unnamed_483
Genes (7): NFYB, KDM6A, DAXX, ZDHHC18, CSF1, UBE2C, ITGA6

Column: Table1.xlsx-PCD_genes-Unnamed_484
Genes (7): ITGB5, ZNF117, DBH, NCOA3, CTF1, PHIP, CCND3

Column: Table1.xlsx-PCD_genes-Unnamed_485
Genes (7): MCM5, ZNF133, DDIAS, NOTCH1, CTHRC1, POLR2F, JPT2

Column: Table1.xlsx-PCD_genes-Unnamed_486
Genes (5): DKK1, ANLN, STAG2, KCNH4, DDIT3

Column: Table1.xlsx-PCD_genes-Unnamed_487
Genes (7): EFNB2, CEP72, SLC6A12, CTHRC1, ZNF16, DDIT4, KHDRBS1

Column: Table1.xlsx-PCD_genes-Unnamed_488
Genes (7): DAB2, CLASP2, DDX3X, ZNF250, SPIDR, KLF4, FYCO1

Column: Table1.xlsx-PCD_genes-Unnamed_489
Genes (7): ZNF33B, ELAVL3, TAF1C, DDX47, IGF1, CYP1A1, LONP1

Column: Table1.xlsx-PCD_genes-Unnamed_490
Genes (7): CSF2RB, IL3, NNMT, ZNF451, FGF19, LOXL2, DDX5

Column: Table1.xlsx-PCD_genes-Unnamed_491
Genes (7): MAN1A1, PLAG1, GSTM2, LRP6, DEDD, JAK2, ZNF571

Column: Table1.xlsx-PCD_genes-Unnamed_492
Genes (7): N4BP1, LRP5, MAP2K5, ZNF589, POLD2, ISYNA1, DEDD2

Column: Table1.xlsx-PCD_genes-Unnamed_493
Genes (7): PAG1, DELE1, GM2A, MAP3K2, PPM1D, ZNF669, MEPE

Column: Table1.xlsx-PCD_genes-Unnamed_494
Genes (7): DEPTOR, TNC, RBX1, ZNF74, CIRSR, MMAB, NFATC1

Column: Table1.xlsx-PCD_genes-Unnamed_495
Genes (7): RPL8, GYPB, SH3GL2, NOTCH1, MMP11, RHEB, DIDO1

Column: Table1.xlsx-PCD_genes-Unnamed_496
Genes (7): CHEK2, NPAS2, UHRF1, CCL13, DNAJA1, IREB2, MTMR3

Column: Table1.xlsx-PCD_genes-Unnamed_497
Genes (7): DNAJC10, ARHGEF7, ATP5MC3, MYLK, NR1D2, ITPKB, PRKDC

Column: Table1.xlsx-PCD_genes-Unnamed_498
Genes (7): PER1, DNM1L, SKP1, CS, NEDD4L, PPP2CB, ATG7

Column: Table1.xlsx-PCD_genes-Unnamed_499
Genes (7): MAU2, DPF2, NRF1, PLEKHM1, BRINP1, LCP2, EMC2

Column: Table1.xlsx-PCD_genes-Unnamed_500
Genes (7): PLCD1, ACSF2, POMP, DYRK2, FADD, CCAR2, PTH

Column: Table1.xlsx-PCD_genes-Unnamed_501
Genes (7): CENPH, TNFSF18, CCN4, E2F2, NOX1, PLXNA1, RORB

Column: Table1.xlsx-PCD_genes-Unnamed_502
Genes (7): CYBB, CD44, EDA2R, PRKD2, RUNX2, APBA3, SLC44A2

Column: Table1.xlsx-PCD_genes-Unnamed_503
Genes (7): CDKN2C, SEMA3A, CACNA1I, CSTF2, RAB5A, NOX3, EEF1E1

Column: Table1.xlsx-PCD_genes-Unnamed_504
Genes (7): NOX4, EIF2AK3, RAB6A, CASD1, CHFR, DLL1, SEMA4D

Column: Table1.xlsx-PCD_genes-Unnamed_505
Genes (7): NOX5, SERPINF1, EIF5A, DOCK4, AURKB, DUSP1, RAC1

Column: Table1.xlsx-PCD_genes-Unnamed_506
Genes (6): ELL3, EMP2, SMAD1, DUOX1, RARB, TRIP13

Column: Table1.xlsx-PCD_genes-Unnamed_507
Genes (7): SMAD4, ENO1, DUOX2, BMP4, ITIH2, ERCC1, RASAL2

Column: Table1.xlsx-PCD_genes-Unnamed_508
Genes (7): KCNK1, SMAD5, ROR1, HSF2, EPHA2, FGF7, G6PD

Column: Table1.xlsx-PCD_genes-Unnamed_509
Genes (7): LRMDA, FOXA1, EPO, SERPINB2, PGD, RCAN1, SMAD9

Column: Table1.xlsx-PCD_genes-Unnamed_510
Genes (7): SH2D1A, SOST, GDE1, SLC4A7, RRS1, ERBB3, VDAC2

Column: Table1.xlsx-PCD_genes-Unnamed_511
Genes (7): PIK3CA, ERCC6, TPR, SP7, GEM, SMURF2, TEFM

Column: Table1.xlsx-PCD_genes-Unnamed_512
Genes (7): SQSTM1, FLT3, GRIK2, PRKCQ, TGFB1, ERN1, POLR2D

Column: Table1.xlsx-PCD_genes-Unnamed_513
Genes (7): TNFRSF11A, SCP2, ERN2, GSTO2, HSD17B10, HIPK2, SRGN

Column: Table1.xlsx-PCD_genes-Unnamed_514
Genes (7): GNPNAT1, TP53, HDAC9, ERO1A, BUB3, TNFRSF11B, ST3GAL6

Column: Table1.xlsx-PCD_genes-Unnamed_515
Genes (6): ERP29, TACSTD2, CDC23, TNFSF11, ACSL4, KSR2

Column: Table1.xlsx-PCD_genes-Unnamed_516
Genes (6): TFPI2, SLC9A6, RGCC, TRAF6, LPCAT3, EYA1

Column: Table1.xlsx-PCD_genes-Unnamed_517
Genes (7): TMSB15B, ALDH3B2, NRAS, TRAP1, HSPA1A, EYA2, AFAP1L2

Column: Table1.xlsx-PCD_genes-Unnamed_518
Genes (7): WNT10B, AP3B2, HSPA1B, TNS3, KRAS, AKAP9, EYA3

Column: Table1.xlsx-PCD_genes-Unnamed_519
Genes (7): RHOBTB3, WNT16, TRIM13, HRAS, KAT2A, BLM, EYA4

Column: Table1.xlsx-PCD_genes-Unnamed_520
Genes (7): TXNIP, WNT5A, KAT2B, FAF1, TF, TAF10, CBX5

Column: Table1.xlsx-PCD_genes-Unnamed_521
Genes (6): FAIM, ACER2, UBE2B, CDC73, TFR2, ZNF507

Column: Table1.xlsx-PCD_genes-Unnamed_522
Genes (7): SLC38A1, UBR7, ADRA1A, CETN1, MLH1, FAIM2, DSCAM

Column: Table1.xlsx-PCD_genes-Unnamed_523
Genes (7): ATF6, ULK1, MSH2, FAM162A, CTDSPL, SLC1A5, ATP6V0B

Column: Table1.xlsx-PCD_genes-Unnamed_524
Genes (7): C3AR1, FSD1, MYOG, GLS2, ATG2A, UTRN, FASTK

Column: Table1.xlsx-PCD_genes-Unnamed_525
Genes (6): FBH1, WWC1, ATG2B, RC3H1, GOT1, FYN

Column: Table1.xlsx-PCD_genes-Unnamed_526
Genes (7): GADD45G, XBP1, CARS1, AUP1, NFATC1, FBXW7, ACSM2A

Column: Table1.xlsx-PCD_genes-Unnamed_527
Genes (7): GDNF, FEM1B, BAG3, ALOX5, ALDH8A1, ZFX, NID2

Column: Table1.xlsx-PCD_genes-Unnamed_528
Genes (7): BUB1, ARPC3, NOTCH3, FGA, KEAP1, BCL2L11, LTBP2

Column: Table1.xlsx-PCD_genes-Unnamed_529
Genes (7): MASTL, PIAS1, UBE2C, ASMTL, HMOX1, FGB, BMF

Column: Table1.xlsx-PCD_genes-Unnamed_530
Genes (7): CCND3, NCOA5, PINX1, ATG7, CEPT1, BOK, FGF10

Column: Table1.xlsx-PCD_genes-Unnamed_531
Genes (7): NCOA4, PPP6C, FGFR1, RORA, C9orf72, CHRNE, DDIT4

Column: Table1.xlsx-PCD_genes-Unnamed_532
Genes (7): FGFR3, ALOX12B, SGSM3, COG6, PTMS, MCM5, CAMKK2

Column: Table1.xlsx-PCD_genes-Unnamed_533
Genes (7): ZNF165, ALOX15, SULT1A1, CREBL2, FGG, CDC37, RAP1GAP

Column: Table1.xlsx-PCD_genes-Unnamed_534
Genes (7): FHIT, ALOX15B, DDX18, SYP, RBBP4, MMP13, CLEC16A

Column: Table1.xlsx-PCD_genes-Unnamed_535
Genes (7): FIGNL1, RCC1, DIPK1A, CLU, TARBP2, FLOT1, ALOXE3

Column: Table1.xlsx-PCD_genes-Unnamed_536
Genes (7): ENPP5, PHKG2, CPTP, SEC62, TGFBI, FIS1, NNMT

Column: Table1.xlsx-PCD_genes-Unnamed_537
Genes (7): TLR6, EPS8L1, FLCN, ACO1, SPC24, DDIT3, NR2F1

Column: Table1.xlsx-PCD_genes-Unnamed_538
Genes (7): FMO4, STK17B, FNIP2, PLAGL2, DDRGK1, ULK1, TMSB4X

Column: Table1.xlsx-PCD_genes-Unnamed_539
Genes (7): ATG3, TCF7L1, FOXO3, DEPDC5, SMAD1, TNFRSF12A, GIMAP4

Column: Table1.xlsx-PCD_genes-Unnamed_540
Genes (7): TOMM34, BLCAP, ATG4D, FXN, DEPP1, GOLGA4, TFF3

Column: Table1.xlsx-PCD_genes-Unnamed_541
Genes (7): TSG101, BECN1, DHRSX, FZD9, ENDOG, GTF2H2C, TSC2

Column: Table1.xlsx-PCD_genes-Unnamed_542
Genes (7): MAU2, WWOX, MAP1LC3A, G0S2, GTF3C4, TTF2, EIF4G1

Column: Table1.xlsx-PCD_genes-Unnamed_543
Genes (7): HIBADH, EIF4G2, IER3, GABARAPL2, YY1, GABARAP, XRCC1

Column: Table1.xlsx-PCD_genes-Unnamed_544
Genes (6): CTTN, KCNA4, ELAPOR1, ATIC, GATA1, GABARAPL1

Column: Table1.xlsx-PCD_genes-Unnamed_545
Genes (7): LINS1, GATA4, MSH6, ZNF367, DAG1, ERCC4, ATG16L1

Column: Table1.xlsx-PCD_genes-Unnamed_546
Genes (7): WIPI1, TSPAN31, LRRTM3, GCLC, CFLAR, AMACR, FBXO7

Column: Table1.xlsx-PCD_genes-Unnamed_547
Genes (7): GALNT14, GCLM, WIPI2, LNPEP, MED17, CDKN2C, FOXK1

Column: Table1.xlsx-PCD_genes-Unnamed_548
Genes (7): FOXK2, MFSD6, SNX4, LOXL1, GDNF, MAP3K1, PBRM1

Column: Table1.xlsx-PCD_genes-Unnamed_549
Genes (7): AURKB, MGAT2, TUBB3, ATG13, FOXO3, NQO1, GFRAL

Column: Table1.xlsx-PCD_genes-Unnamed_550
Genes (7): ULK2, GGCT, SCGB3A1, MTMR10, BMP4, PAK3, FTH1

Column: Table1.xlsx-PCD_genes-Unnamed_551
Genes (7): SAT1, NDEL1, CENPE, FTL, CDK5, ACTB, GHITM

Column: Table1.xlsx-PCD_genes-Unnamed_552
Genes (7): EGFR, EPHX1, GNAI2, NLRP10, HSF2, HMMR, GNAI3

Column: Table1.xlsx-PCD_genes-Unnamed_553
Genes (7): PCDH1, MAPK3, GPR137, MAP1LC3B, GNAI3, ID1, RAD51C

Column: Table1.xlsx-PCD_genes-Unnamed_554
Genes (7): PCYT2, LOX, MAPK1, GPR137B, GPER1, RFWD3, SPARC

Column: Table1.xlsx-PCD_genes-Unnamed_555
Genes (7): ADGRG6, TGFBR2, PHF3, BID, GPX1, GPSM1, NDRG1

Column: Table1.xlsx-PCD_genes-Unnamed_556
Genes (7): GSK3B, NRG1, CALM1, NRAS, GRINA, PLD6, ZEB1

Column: Table1.xlsx-PCD_genes-Unnamed_557
Genes (7): CALM2, HMOX1, DPP4, PJA2, GSDME, PLPPR3, FOSL1

Column: Table1.xlsx-PCD_genes-Unnamed_558
Genes (6): CALM3, RCAN1, HSPB8, CDKN2A, GSK3A, G0S2

Column: Table1.xlsx-PCD_genes-Unnamed_559
Genes (7): PPP1CC, HTT, RRS1, PRLR, PEBP1, GSK3B, ENTPD5

Column: Table1.xlsx-PCD_genes-Unnamed_560
Genes (7): GSPT1, PPP3CB, HUWE1, SCG5, GSKIP, SOCS1, PTCH1

Column: Table1.xlsx-PCD_genes-Unnamed_561
Genes (7): IKBKG, SLC7A5, MAD1L1, UCP2, GSTP1, PRKAB2, CDO1

Column: Table1.xlsx-PCD_genes-Unnamed_562
Genes (7): IL10, RABGGTB, STK3, MAPK8, ACTG1, HDAC1, PSMD10

Column: Table1.xlsx-PCD_genes-Unnamed_563
Genes (7): TEX14, TPR, HELLS, AKR1B10, RAP1GAP2, MAPK9, IL10RA

Column: Table1.xlsx-PCD_genes-Unnamed_564
Genes (6): HERPUD1, CHAC1, ZNF395, CCDC6, ZWILCH, IL4

Column: Table1.xlsx-PCD_genes-Unnamed_565
Genes (7): SEC22A, IRGM, CCNH, CTCF, PRKCD, MAPK14, HGF

Column: Table1.xlsx-PCD_genes-Unnamed_566
Genes (6): KAT5, COL5A1, HOPX, SH3D19, CDKN2D, HIC1

Column: Table1.xlsx-PCD_genes-Unnamed_567
Genes (7): FGF8, HIF1A, FUCA1, DUSP6, SLC25A46, KEAP1, PRKAA2

Column: Table1.xlsx-PCD_genes-Unnamed_568
Genes (7): SLC30A5, HINT1, PKNOX1, AKAP9, PRKAA1, EMSY, KLHL22

Column: Table1.xlsx-PCD_genes-Unnamed_569
Genes (7): KLHL3, HIP1, GAPDH, PSMD7, ELAVL1, SLC35B1, ATF1

Column: Table1.xlsx-PCD_genes-Unnamed_570
Genes (7): SLC35F5, ASCL1, BAP1, LACRT, HIP1R, GSS, BMP1

Column: Table1.xlsx-PCD_genes-Unnamed_571
Genes (7): BTG1, SLC7A6OS, ABCC1, LAMP1, HIPK1, DYNLL1, KRT71

Column: Table1.xlsx-PCD_genes-Unnamed_572
Genes (6): HIPK2, CITED2, ASNS, NSMF, LGALS8, SNAPC3

Column: Table1.xlsx-PCD_genes-Unnamed_573
Genes (7): PSMA4, MAP3K7, CCNA2, SNX17, CTDSPL, ACVR1B, HMGB2

Column: Table1.xlsx-PCD_genes-Unnamed_574
Genes (7): TGFBR1, RBP4, HMOX1, ERCC5, MAPK15, CCNB2, STAU2

Column: Table1.xlsx-PCD_genes-Unnamed_575
Genes (7): CDC6, MCL1, SYNC, RCN1, FYN, EPAS1, HNRNPK

Column: Table1.xlsx-PCD_genes-Unnamed_576
Genes (7): GDNF, MFSD8, CDCA3, TBC1D4, HRK, HILPDA, RHOA

Column: Table1.xlsx-PCD_genes-Unnamed_577
Genes (6): SERPINB5, HSPA1A, CENPF, GOLGA5, UBTD2, HIF1A

Column: Table1.xlsx-PCD_genes-Unnamed_578
Genes (6): IGFBP1, IFNG, SLC12A2, CKS2, HSPA1B, UTP3

Column: Table1.xlsx-PCD_genes-Unnamed_579
Genes (6): DLGAP5, IL13RA2, ANO6, SLC12A9, MTMR4, HTRA2

Column: Table1.xlsx-PCD_genes-Unnamed_580
Genes (7): LPIN1, ZNF518A, HTT, NCOA4, INSL3, SNRPD3, DTL

Column: Table1.xlsx-PCD_genes-Unnamed_581
Genes (7): FEN1, NOD2, BAK1, HYAL2, IRS1, HMGB1, TFF1

Column: Table1.xlsx-PCD_genes-Unnamed_582
Genes (7): MLF1, BAX, VTN, TNFAIP3, HYOU1, GINS4, NPRL2

Column: Table1.xlsx-PCD_genes-Unnamed_583
Genes (7): NUPR1, TLR4, ICAM1, HELLS, XDH, MREG, CASP1

Column: Table1.xlsx-PCD_genes-Unnamed_584
Genes (7): NFIL3, ATF3, CASP3, MAP3K7, HMGB2, IFI16, OPTN

Column: Table1.xlsx-PCD_genes-Unnamed_585
Genes (7): ATM, CASP4, IFI27, ORMDL3, KIF20A, AIMP1, PLA2R1

Column: Table1.xlsx-PCD_genes-Unnamed_586
Genes (7): IFI27L1, OSBPL7, CASP5, YY1AP1, PPP1R15A, ANTXR1, KIF23

Column: Table1.xlsx-PCD_genes-Unnamed_587
Genes (7): EGLN2, CHMP2A, KIF2C, IFI27L2, PHB2, ARC, RAC2

Column: Table1.xlsx-PCD_genes-Unnamed_588
Genes (7): MYBL2, PIK3C2A, MIOX, CHMP2B, IFI6, RGS4, ATF3

Column: Table1.xlsx-PCD_genes-Unnamed_589
Genes (7): CHMP3, TAFAZZIN, NDC80, IFNB1, CD248, RXRB, PIK3CA

Column: Table1.xlsx-PCD_genes-Unnamed_590
Genes (7): SMURF1, CHMP4A, MTDH, CRISP2, PJVK, OIP5, IGF1

Column: Table1.xlsx-PCD_genes-Unnamed_591
Genes (7): STK17B, DFFB, IKBKE, PRC1, CHMP4B, IDH1, PLK3

Column: Table1.xlsx-PCD_genes-Unnamed_592
Genes (7): CHMP4C, TCF7L1, RPA3, VAV3, SIRT1, IL12A, POLDIP2

Column: Table1.xlsx-PCD_genes-Unnamed_593
Genes (7): FBXW7, PRKACA, CHMP6, ALPL, SHCBP1, TMSB10, IL19

Column: Table1.xlsx-PCD_genes-Unnamed_594
Genes (7): IL2, TSG101, PRKD1, PANX1, TMPO, C6, CHMP7

Column: Table1.xlsx-PCD_genes-Unnamed_595
Genes (7): PYCARD, ELANE, DNAJB6, AMD1, COL1A1, IL20RA, UPP1

Column: Table1.xlsx-PCD_genes-Unnamed_596
Genes (7): GSDMD, RAB39B, BACH1, VCAN, IL33, CDK10, SLC20A2

Column: Table1.xlsx-PCD_genes-Unnamed_597
Genes (7): WRN, CTNNA1, TIMP2, IL4, LONP1, RAB8A, GSDME

Column: Table1.xlsx-PCD_genes-Unnamed_598
Genes (7): CD82, GZMB, TICAM1, RETREG1, IL6R, DCP1A, ETV5

Column: Table1.xlsx-PCD_genes-Unnamed_599
Genes (7): IL1A, MRE11, IL7, GTF2IRD1, FBXO31, IL1B, RETREG3

Column: Table1.xlsx-PCD_genes-Unnamed_600
Genes (7): CFLAR, GOLGA2, IL1B, IL9, RMC1, POR, CHM

Column: Table1.xlsx-PCD_genes-Unnamed_601
Genes (7): PSMD12, CYB5R1, GSE1, RNF41, IRF1, SORBS1, ING2

Column: Table1.xlsx-PCD_genes-Unnamed_602
Genes (7): HOXA10, PIK3R3, RAD51C, FADS1, ROCK1, ING5, TP53

Column: Table1.xlsx-PCD_genes-Unnamed_603
Genes (7): AKIRIN2, TP63, RUFY4, PTEN, INS, KANK2, TRAF2

Column: Table1.xlsx-PCD_genes-Unnamed_604
Genes (7): CASP6, SEC22B, ARF3, KDM4A, ITGA6, VSIR, NR1D1

Column: Table1.xlsx-PCD_genes-Unnamed_605
Genes (7): HSPA4L, CCNE2, ITGAM, KLF9, SESN1, NR1D2, CASP8

Column: Table1.xlsx-PCD_genes-Unnamed_606
Genes (7): ITGAV, SESN2, CASP9, CDK1, RESF1, TBK1, NASP

Column: Table1.xlsx-PCD_genes-Unnamed_607
Genes (7): PHLDA1, GPX4, ITM2C, IL6, CENPU, STK10, SESN3

Column: Table1.xlsx-PCD_genes-Unnamed_608
Genes (7): SMCR8, ITPR1, GSDMB, CTCF, USP7, SRSF7, E2F1

Column: Table1.xlsx-PCD_genes-Unnamed_609
Genes (7): ATF4, GSDMC, SMG1, SYF2, HOXA1, FBXO5, ITPRIP

Column: Table1.xlsx-PCD_genes-Unnamed_610
Genes (7): TERF1, GMNN, NLRC4, IVNS1ABP, AQP3, STAT3, LANCL1

Column: Table1.xlsx-PCD_genes-Unnamed_611
Genes (7): JAK2, SPTLC2, AQP5, STBD1, KIF15, VANGL1, NLRP1

Column: Table1.xlsx-PCD_genes-Unnamed_612
Genes (7): MAPK13, AQP8, CDKN2D, MAPRE1, NLRP2, STING1, JMY

Column: Table1.xlsx-PCD_genes-Unnamed_613
Genes (6): STUB1, PTTG1, NLRP6, NEDD1, PKNOX1, KDM1A

Column: Table1.xlsx-PCD_genes-Unnamed_614
Genes (6): NLRP7, PTHLH, SYNPO2, KITLG, ADRB2, FGA

Column: Table1.xlsx-PCD_genes-Unnamed_615
Genes (7): NOD1, PEX10, DYNLL1, RPRM, BCL2A1, TEX264, LCK

Column: Table1.xlsx-PCD_genes-Unnamed_616
Genes (7): LGALS12, TICAM1, PLCG1, CCNA2, AGPAT3, ANAPC1, BHLHE40

Column: Table1.xlsx-PCD_genes-Unnamed_617
Genes (7): PEX12, EPGN, BRCC3, CDC6, PJVK, LGALS3, TMEM150A

Column: Table1.xlsx-PCD_genes-Unnamed_618
Genes (7): LRRK2, PLAGL1, CHP1, TMEM150B, PYCARD, CCND2, CDCA3

Column: Table1.xlsx-PCD_genes-Unnamed_619
Genes (7): SCAF11, DKK1, SFN, GINS4, TMEM150C, GPAT4, LTBR

Column: Table1.xlsx-PCD_genes-Unnamed_620
Genes (6): UBA52, TMEM39A, EP300, HELLS, MAEL, BRPF1

Column: Table1.xlsx-PCD_genes-Unnamed_621
Genes (7): ADAMTS1, MAGEA3, KIF20A, ETS1, TMEM39B, OSBPL9, TNF

Column: Table1.xlsx-PCD_genes-Unnamed_622
Genes (7): FANCA, TP53, ADH4, MYBL2, INTS2, MAGED1, AIM2

Column: Table1.xlsx-PCD_genes-Unnamed_623
Genes (7): GCLM, PAQR4, MMD, GSDMA, AFAP1, TREM2, MAL

Column: Table1.xlsx-PCD_genes-Unnamed_624
Genes (7): AIF1, MAP2K5, TRIB3, CYP4F8, NOD2, HBEGF, RPA3

Column: Table1.xlsx-PCD_genes-Unnamed_625
Genes (7): MAP3K5, SLC38A1, HES1, ALKBH1, TRIM14, TIRAP, MLLT1

Column: Table1.xlsx-PCD_genes-Unnamed_626
Genes (6): ANP32B, MAPK7, TRIM25, HYAL2, TTPA, TRIM27

Column: Table1.xlsx-PCD_genes-Unnamed_627
Genes (6): TRIM34, MAPK8, ADCY3, GRIA3, ITGB4, ARHGDIB

Column: Table1.xlsx-PCD_genes-Unnamed_628
Genes (6): JAG2, POM121L12, MAPK8IP1, TRIM38, AMD1, ARHGEF39

Column: Table1.xlsx-PCD_genes-Unnamed_629
Genes (6): LIG3, APBA2, TRIM5, MAPK8IP2, AURKC, KIN

Column: Table1.xlsx-PCD_genes-Unnamed_630
Genes (6): PDCD4, TRIM6, CARD10, AEBP2, MAPK9, BANF1

Column: Table1.xlsx-PCD_genes-Unnamed_631
Genes (6): MARCHF7, TRIM68, PKD1, BCAT1, AGPS, CD55

Column: Table1.xlsx-PCD_genes-Unnamed_632
Genes (6): BIRC7, MAZ, CDK10, CDCA3, POR, TRIML1

Column: Table1.xlsx-PCD_genes-Unnamed_633
Genes (6): CTNNA1, PEX2, RAB27A, BRINP3, TRIML2, MDM2

Column: Table1.xlsx-PCD_genes-Unnamed_634
Genes (6): MEIS3, UBA5, PEX6, DCP1A, RFC3, BTC

Column: Table1.xlsx-PCD_genes-Unnamed_635
Genes (6): DLGAP4, MELK, UFC1, BTG4, TIMM9, RPA1

Column: Table1.xlsx-PCD_genes-Unnamed_636
Genes (6): EBAG9, UFL1, TARDBP, DCAF7, CACUL1, METTL21C

Column: Table1.xlsx-PCD_genes-Unnamed_637
Genes (6): UFM1, TNFRSF11B, LCE2C, EHMT2, MFF, CCDC8

Column: Table1.xlsx-PCD_genes-Unnamed_638
Genes (6): MIF, FAR1, ZEB2, CCNY, ETS2, VPS13D

Column: Table1.xlsx-PCD_genes-Unnamed_639
Genes (5): LTB4R2, PHF21A, CDCA5, FBXO31, WASHC1

Column: Table1.xlsx-PCD_genes-Unnamed_640
Genes (5): GOLGA2, MAP2K1, SMAD7, WDR24, CDK5RAP3

Column: Table1.xlsx-PCD_genes-Unnamed_641
Genes (5): NTSR1, CENPO, WDR41, LYRM1, GPAA1

Column: Table1.xlsx-PCD_genes-Unnamed_642
Genes (5): AMN, GSE1, PRKCA, WDR81, CENPX

Column: Table1.xlsx-PCD_genes-Unnamed_643
Genes (5): CERS6, RASGRP1, PEX3, HNRNPA2B1, ZMPSTE24

Column: Table1.xlsx-PCD_genes-Unnamed_644
Genes (5): FSTL1, CHAF1A, ADORA2B, HOXA10, ACADSB

Column: Table1.xlsx-PCD_genes-Unnamed_653
Genes (5): MLH1, TSC1, FOXC1, KDM6B, CUL4B

Column: Table1.xlsx-PCD_genes-Unnamed_654
Genes (5): KLF12, GREM1, TGFB1, CXCL14, MLLT11

Column: Table1.xlsx-PCD_genes-Unnamed_655
Genes (5): MMP9, KLF9, SNCA, ITGA9, DACT1

Column: Table1.xlsx-PCD_genes-Unnamed_656
Genes (5): MECP2, MNT, DONSON, LIMK1, SIRT3

Column: Table1.xlsx-PCD_genes-Unnamed_657
Genes (5): CGAS, MEF2D, E2F3, LIPG, MOAP1

Column: Table1.xlsx-PCD_genes-Unnamed_658
Genes (5): NUP62, STING1, E2F5, MSX1, MPV17L

Column: Table1.xlsx-PCD_genes-Unnamed_659
Genes (5): NASP, ENOSF1, HDDC3, PRRX2, MSH2

Column: Table1.xlsx-PCD_genes-Unnamed_661
Genes (5): ESCO2, MDM2, TEAD1, MSX1, PDCD5

Column: Table1.xlsx-PCD_genes-Unnamed_662
Genes (5): PDYN, MUC1, EXO1, TLR1, MDM4

Column: Table1.xlsx-PCD_genes-Unnamed_664
Genes (5): PHLDA1, NACC2, WNT3, SACK1D, DLD

Column: Table1.xlsx-PCD_genes-Unnamed_665
Genes (5): FBXL7, NBN, C1QBP, WWTR1, POU2F1

Column: Table1.xlsx-PCD_genes-Unnamed_666
Genes (5): DIABLO, NCK1, FBXW5, PRKCA, PTBP3

Column: Table1.xlsx-PCD_genes-Unnamed_667
Genes (5): RHBDF1, NCK2, LGMN, FHL1, LAPTM4B

Column: Table1.xlsx-PCD_genes-Unnamed_668
Genes (5): FLAD1, BCL3, RPS6KB2, SMPD1, NDUFA13

Column: Table1.xlsx-PCD_genes-Unnamed_669
Genes (5): MYCN, FOXK2, NDUFS3, SIX1, BTG2

Column: Table1.xlsx-PCD_genes-Unnamed_670
Genes (5): FZD3, SLC26A2, NF1, IFNA1, SLPI

Column: Table1.xlsx-PCD_genes-Unnamed_671
Genes (5): FZD9, ABCG1, SOX7, NFE2L2, IFNA2

Column: Table1.xlsx-PCD_genes-Unnamed_672
Genes (5): FZR1, ACSL4, IFNA4, NGFR, SRSF7

Column: Table1.xlsx-PCD_genes-Unnamed_673
Genes (5): ACVR1, NKX3-1, IFNA5, G3BP1, SUB1

Column: Table1.xlsx-PCD_genes-Unnamed_674
Genes (5): SYF2, IFNA6, NLE1, GATA2, AHNAK

Column: Table1.xlsx-PCD_genes-Unnamed_675
Genes (5): TAGLN, AKT2, IFNA7, HMGB3, NME5

Column: Table1.xlsx-PCD_genes-Unnamed_676
Genes (5): TCEA1, IFNA8, HORMAD1, ANKRD1, NMT1

Column: Table1.xlsx-PCD_genes-Unnamed_677
Genes (5): NOC2L, TERF1, HSPA13, IFNA10, ANXA3

Column: Table1.xlsx-PCD_genes-Unnamed_678
Genes (5): IFNA13, ANXA6, IFNAR1, NOL3, TGIF2

Column: Table1.xlsx-PCD_genes-Unnamed_679
Genes (5): NONO, ILF2, BMI1, TM7SF2, IFNA14

Column: Table1.xlsx-PCD_genes-Unnamed_680
Genes (5): NOX1, INCENP, TOB1, IFNA16, BTN3A2

Column: Table1.xlsx-PCD_genes-Unnamed_681
Genes (5): INPP5K, C1D, NR4A2, TP53BP2, IFNA17

Column: Table1.xlsx-PCD_genes-Unnamed_682
Genes (5): IQGAP3, CAPN1, NRP1, TRIM16, IFNA21

Column: Table1.xlsx-PCD_genes-Unnamed_683
Genes (5): KIF2A, NUPR1, CENPK, TTC33, SMG9

Column: Table1.xlsx-PCD_genes-Unnamed_684
Genes (5): CHMP3, PPARG, OPA1, KLF11, VANGL1

Column: Table1.xlsx-PCD_genes-Unnamed_686
Genes (5): CPA4, SNX5, P2RX7, KMT5A, ADORA1

Column: Table1.xlsx-PCD_genes-Unnamed_687
Genes (5): CRABP1, HCRT, P4HB, KNL1, PAQR3

Column: Table1.xlsx-PCD_genes-Unnamed_688
Genes (5): PAK2, RGS2, CRMP1, KNTC1, MICU1

Column: Table1.xlsx-PCD_genes-Unnamed_689
Genes (5): CXADR, PAK5, TOR2A, LARP7, CLDN11

Column: Table1.xlsx-PCD_genes-Unnamed_691
Genes (5): ITGB6, PARL, MAP3K14, DHX40, LMO4

Column: Table1.xlsx-PCD_genes-Unnamed_693
Genes (5): MIIP, PAWR, SOCS4, QSOX1, DLL4

Column: Table1.xlsx-PCD_genes-Unnamed_694
Genes (5): MITF, DNM1L, COL4A1, MIB2, PDCD10

Column: Table1.xlsx-PCD_genes-Unnamed_695
Genes (5): MTSS1, CLTB, DVL1, CLTRN, PDCD5

Column: Table1.xlsx-PCD_genes-Unnamed_696
Genes (5): PDCD6, IKBKB, KLF2, DYRK2, NAB1

Column: Table1.xlsx-PCD_genes-Unnamed_699
Genes (5): PDK1, NUCKS1, ADAMTS5, ELOVL1, FOXO4

Column: Table1.xlsx-PCD_genes-Unnamed_700
Genes (5): PDK2, ELOVL5, YTHDC2, NUP37, ADH7

Column: Table1.xlsx-PCD_genes-Unnamed_701
Genes (5): OGT, DDR2, PDPK1, EPHA1, AKAP12

Column: Table1.xlsx-PCD_genes-Unnamed_702
Genes (5): AREG, PDX1, PAK5, EREG, SLC39A7

Column: Table1.xlsx-PCD_genes-Unnamed_703
Genes (5): TRIM46, FABP5, PEA15, PAX6, ARHGDIB

Column: Table1.xlsx-PCD_genes-Unnamed_704
Genes (5): PBX1, PELI3, ACSL1, GGCX, ASS1

Column: Table1.xlsx-PCD_genes-Unnamed_705
Genes (5): GHR, PERP, PCDH7, ATP4B, KDM5A

Column: Table1.xlsx-PCD_genes-Unnamed_706
Genes (5): AXIN1, PF4, GRAP2, PDXP, TRIM21

Column: Table1.xlsx-PCD_genes-Unnamed_707
Genes (5): H2AX, PHF8, PHIP, DPEP1, CAPN2

Column: Table1.xlsx-PCD_genes-Unnamed_708
Genes (5): PHLDA3, CCN3, CYGB, PIBF1, HIC1

Column: Table1.xlsx-PCD_genes-Unnamed_709
Genes (5): CCNJ, IDO1, PIM2, HOXD13, PIAS4

Column: Table1.xlsx-PCD_genes-Unnamed_710
Genes (5): CDH3, PIM3, GSTZ1, IGF2BP3, PIH1D1

Column: Table1.xlsx-PCD_genes-Unnamed_712
Genes (5): IKBKE, SLC7A11, CLCN3, PLK4, PLAGL2

Column: Table1.xlsx-PCD_genes-Unnamed_713
Genes (5): PLS3, CNN2, PGRMC1, PLAUR, IMMP2L

Column: Table1.xlsx-PCD_genes-Unnamed_714
Genes (5): CIRBP, CPT1A, PMEPA1, PLEKHF1, INF2

Column: Table1.xlsx-PCD_genes-Unnamed_715
Genes (5): USP11, CREBZF, PPAT, IRAK1, PLSCR3

Column: Table1.xlsx-PCD_genes-Unnamed_716
Genes (5): CXXC1, YAP1, KCNH8, PMAIP1, PPP1R12A

Column: Table1.xlsx-PCD_genes-Unnamed_718
Genes (5): PPP2R5E, POLB, TRIM26, LATS1, DHRS11

Column: Table1.xlsx-PCD_genes-Unnamed_722
Genes (5): PPIA, FADS2, PSMB8, EIF6, LPIN1

Column: Table1.xlsx-PCD_genes-Unnamed_723
Genes (5): MAFK, PPIF, ELK4, PIEZO1, PSMC3

Column: Table1.xlsx-PCD_genes-Unnamed_724
Genes (5): PPM1F, MAPK9, PSMD4, LIFR, EXO1

Column: Table1.xlsx-PCD_genes-Unnamed_725
Genes (5): PTGER3, FKTN, PPP1CA, PTPN6, MAT2B

Column: Table1.xlsx-PCD_genes-Unnamed_727
Genes (5): PPP1R15A, GALNT6, MMAB, RAB23, EGR1

Column: Table1.xlsx-PCD_genes-Unnamed_728
Genes (5): ADAM23, GAREM1, RANGAP1, MMP14, PRDX2

Column: Table1.xlsx-PCD_genes-Unnamed_730
Genes (5): PRKCD, CPEB1, GPRC5A, NCAPD2, RDX

Column: Table1.xlsx-PCD_genes-Unnamed_731
Genes (5): RPS6, PRKDC, HINT1, NEDD4, COX4I2

Column: Table1.xlsx-PCD_genes-Unnamed_732
Genes (5): HK2, NOL3, SEM1, TIMP1, PRKN

Column: Table1.xlsx-PCD_genes-Unnamed_733
Genes (5): KDM6B, HOXB7, NOTCH2, PRKRA, SGO1

Column: Table1.xlsx-PCD_genes-Unnamed_734
Genes (5): SNX9, NTF3, PRODH, METTL14, HSP90AB1

Column: Table1.xlsx-PCD_genes-Unnamed_735
Genes (5): STK24, HSPA13, OC90, PSEN1, MIB1

Column: Table1.xlsx-PCD_genes-Unnamed_736
Genes (5): KDM5C, PSMD10, P4HA1, ITGA2, SUGT1

Column: Table1.xlsx-PCD_genes-Unnamed_738
Genes (5): PARVA, PTGIS, CCDC6, KDM3A, TFAP2A

Column: Table1.xlsx-PCD_genes-Unnamed_739
Genes (5): PTH, PAX5, TGFB3, KIF2A, CFL1

Column: Table1.xlsx-PCD_genes-Unnamed_741
Genes (5): PTPN1, PDPN, TIPE1, KMT2D, KLF6

Column: Table1.xlsx-PCD_genes-Unnamed_742
Genes (5): PTPN2, KMT2B, TRIM32, PTGS2, PEX14

Column: Table1.xlsx-PCD_genes-Unnamed_743
Genes (5): PTPRC, KMT2D, TROAP, FTH1, PHGDH

Column: Table1.xlsx-PCD_genes-Unnamed_744
Genes (5): PIWIL1, GPX4, TUBGCP5, LAMTOR3, PTTG1IP

Column: Table1.xlsx-PCD_genes-Unnamed_745
Genes (5): LEF1, PLIN4, UBE2T, PYCARD, HSPB1

Column: Table1.xlsx-PCD_genes-Unnamed_746
Genes (5): UNC5CL, QARS1, LIF, NFE2L2, PLXNA1

Column: Table1.xlsx-PCD_genes-Unnamed_747
Genes (5): ACSL3, LTA, PRKAR1A, QRICH1, USP22

Column: Table1.xlsx-PCD_genes-Unnamed_748
Genes (5): LYN, RACK1, USP3, ACSL5, PSAT1

Column: Table1.xlsx-PCD_genes-Unnamed_749
Genes (5): RAD9A, USP44, ACSL6, MAP3K5, PSMD14

Column: Table1.xlsx-PCD_genes-Unnamed_750
Genes (5): RB1, AIFM2, PTK7, USP47, MELTF

Column: Table1.xlsx-PCD_genes-Unnamed_751
Genes (5): MMP10, RB1CC1, AKR1C1, VCL, PTPN12

Column: Table1.xlsx-PCD_genes-Unnamed_752
Genes (5): MPC1, PTPN22, AKR1C2, RBCK1, VTA1

Column: Table1.xlsx-PCD_genes-Unnamed_753
Genes (5): NCF2, AKR1C3, PTPRZ1, WDR62, RET

Column: Table1.xlsx-PCD_genes-Unnamed_754
Genes (5): CBS, WNT9A, RAB25, NME2, RFFL

Column: Table1.xlsx-PCD_genes-Unnamed_755
Genes (5): RHOT1, RAC1, NTHL1, YEATS4, CHMP5

Column: Table1.xlsx-PCD_genes-Unnamed_756
Genes (5): ZMYM1, RHOT2, PAIP1, RAD51, CHMP6

Column: Table1.xlsx-PCD_genes-Unnamed_757
Genes (5): ZNF217, PCDH7, RASA4, CISD1, RIPK3

Column: Table1.xlsx-PCD_genes-Unnamed_758
Genes (5): ZNFX1, PDLIM5, RNF183, RBM3, COQ2

Column: Table1.xlsx-PCD_genes-Unnamed_759
Genes (5): NEK7, REST, CTH, RNF186, PGAP3

Column: Table1.xlsx-PCD_genes-Unnamed_760
Genes (5): RNF8, FDFT1, CDC25A, RNF34, PON2

Column: Table1.xlsx-PCD_genes-Unnamed_761
Genes (5): LPP, SARNP, RNF41, PRSS23, FTL

Column: Table1.xlsx-PCD_genes-Unnamed_762
Genes (5): FTMT, PTX3, RPL11, SEMA3A, MBD1

Column: Table1.xlsx-PCD_genes-Unnamed_763
Genes (5): RAB22A, GCH1, RPL26, SERPINB2, NSUN2

Column: Table1.xlsx-PCD_genes-Unnamed_764
Genes (5): GCLC, RABEP1, SFRP1, RPS27L, TOP1

Column: Table1.xlsx-PCD_genes-Unnamed_765
Genes (5): RPS3, RABGEF1, GCLM, CHAF1B, SIN3B

Column: Table1.xlsx-PCD_genes-Unnamed_766
Genes (5): GSS, SLC22A23, RPS7, RELN, CNOT7

Column: Table1.xlsx-PCD_genes-Unnamed_767
Genes (5): RHOB, HMGCR, SLC25A16, RRM2B, CNOT8

Column: Table1.xlsx-PCD_genes-Unnamed_768
Genes (5): MAP1LC3B, RPL10, SLC4A7, RRN3, CDC42EP4

Column: Table1.xlsx-PCD_genes-Unnamed_769
Genes (5): SGCB, RRP8, SLN, MAP1LC3C, CDC45

Column: Table1.xlsx-PCD_genes-Unnamed_770
Genes (5): SLC16A7, RTKN2, CDT1, PCBP1, SMAD7

Column: Table1.xlsx-PCD_genes-Unnamed_771
Genes (5): SMURF2, PCBP2, SLC6A6, RTL10, CEP135

Column: Table1.xlsx-PCD_genes-Unnamed_772
Genes (5): TOP2B, SOCS6, SPOP, PRNP, S100A8

Column: Table1.xlsx-PCD_genes-Unnamed_773
Genes (5): SPPL2A, CCNA1, S100A9, SQSTM1, SAT2

Column: Table1.xlsx-PCD_genes-Unnamed_774
Genes (5): STAT6, SSBP1, SCG2, SLC39A8, FXR1

Column: Table1.xlsx-PCD_genes-Unnamed_775
Genes (5): ST3GAL6, STC2, NIPBL, SLC3A2, SCN2A

Column: Table1.xlsx-PCD_genes-Unnamed_776
Genes (5): ST6GAL1, SCRT2, RAD17, STEAP3, STK24

Column: Table1.xlsx-PCD_genes-Unnamed_777
Genes (5): TXNRD1, PWP1, STX1A, SELENOK, TBK1

Column: Table1.xlsx-PCD_genes-Unnamed_778
Genes (5): SELENOS, TEX9, TBL1X, VDAC3, E2F7

Column: Table1.xlsx-PCD_genes-Unnamed_779
Genes (5): SENP1, ACACA, TFCP2L1, TCF7L2, RBL2

Column: Table1.xlsx-PCD_genes-Unnamed_780
Genes (5): SEPTIN4, CARS1, TGM2, ABCC5, TFPI2

Column: Table1.xlsx-PCD_genes-Unnamed_781
Genes (5): CRYAB, SERINC3, TGFBR3, TRIM14, AJUBA

Column: Table1.xlsx-PCD_genes-Unnamed_782
Genes (5): THBS2, BMP7, TRIM23, SERPINE1, FANCD2

Column: Table1.xlsx-PCD_genes-Unnamed_783
Genes (5): TRIM36, THY1, HSBP1, SFN, CUL3

Column: Table1.xlsx-PCD_genes-Unnamed_784
Genes (5): SFPQ, MT1G, TINAGL1, TSPAN1, DCTN3

Column: Table1.xlsx-PCD_genes-Unnamed_785
Genes (5): SFRP1, DDB1, NFS1, TIPIN, UBR2

Column: Table1.xlsx-PCD_genes-Unnamed_787
Genes (5): OTUB1, TMEM88, VCL, SGK3, DYNC1H1

Column: Table1.xlsx-PCD_genes-Unnamed_788
Genes (5): PROM2, SGMS1, DYRK1A, XPA, TNFRSF10B

Column: Table1.xlsx-PCD_genes-Unnamed_789
Genes (5): ID2, TNFSF12, SGPL1, SQLE, YBX3
